Paper: PMC10252846
Source: Rummagene, which extracts columns of genes from supplementary tables. Genes are given as human symbols even where the study used another organism, and not in the table's order.

Column: ijms-24-09242.nxml--MSC_Marker; ijms-24-09242.pdf-1-MSC_Marker
Caption: markers which define the MSC phenotype [1], regardless of the donor or media composition (**Table 1**)  Percentage positivity of MSC markers and viable cells after incubation with EV-depleted medias for the final 48 h of conditioning for the purpose of EV harvest, as assessed by flow cytometry. +FBS indicates media with 10% FBS, +dUC-FBS represents FBS which was depleted by differential ultracentrifugation, +UF-FBS represents FBS which was depleted by ultrafiltration, and −FBS represents base media without FBS supplementation. Values are expressed as means ± SD (n = 4), and no statistically significant differences were identifiedCD73CD90CD105CD14CD19CD34CD45HLA-DRViability
Genes (6): CD14, CD19, CD34, NT5E, PTPRC, THY1
